Paper: PMC10333368 (part 1 of 3)
Source: Rummagene, which extracts columns of genes from supplementary tables. Genes are given as human symbols even where the study used another organism, and not in the table's order.

Column: 41467_2023_39684_MOESM4_ESM.xlsx-Figure_3A-Supplementary_Data_2_Differentially_expressed_genes_in_MED12_Gly44N_colonies_vs_WT_DESEQ_padj_0_05_This_table_has_been_made_by_DESEQ2_Package
Caption: a, b Heatmaps show differentially expressed genes in engineered MED1**2**  Supplementary Data 2
Genes (2097): AARD, AARS1, AATF, ABCA1, ABCA2, ABCA7, ABCA8, ABCB10, ABCB5, ABCB7, ABCE1, ABHD2, ABL1, ABLIM1, ABLIM3, ABR, ABTB3, ACAA2, ACADS, ACADVL, ACAT1, ACOT7, ACTA2, ACTBL2, ACTG1, ACTG2, ACTR2, ACVR1, ACYP1, ADAM12, ADAM23, ADAM33, ADAMTS1, ADAMTS10, ADAMTS12, ADAMTS16, ADAMTS2, ADAMTS5, ADAMTSL1, ADCK2, ADCY6, ADCY7, ADD3, ADGRA2, ADGRB2, ADGRF4, ADGRF5, ADGRG1, ADGRG6, ADGRL3, ADIPOR1, ADM2, ADORA1, ADRB2, AFAP1, AFF3, AFG2A, AFG3L2, AGA, AGMO, AGPAT5, AGRN, AGTPBP1, AGTR1, AHNAK2, AHR, AHSA1, AIFM2, AIP, AJM1, AK2, AK5, AKAP12, AKNA, AKT1S1, ALDH16A1, ALDH1L2, ALDH3B1, ALKBH7, ALPK2, AMD1, AMIGO2, AMOT, AMPD3, AMZ1, ANGPT1, ANKLE1, ANKRD1, ANKRD10, ANKRD11, ANKS3, ANLN, ANOS1, ANP32A, ANP32E, ANPEP, ANTXR1, ANXA2, ANXA3, ANXA4, AOX1, AP1S2, AP2M1, AP5Z1, APBB1IP, APCDD1L, APLN, APOC1, APOE, APOL6, APP, AR, ARFGAP1, ARHGAP11A, ARHGAP17, ARHGAP23, ARHGAP25, ARHGAP27, ARHGAP29, ARHGAP30, ARHGAP31, ARHGDIB, ARHGEF10L, ARHGEF16, ARHGEF17, ARHGEF2, ARHGEF40, ARL2, ARL4D, ARL6IP6, ARMC9, ARMCX2, ARMH4, ARPC5, ARPP19, ARRDC3, ARRDC4, ARSB, ARSJ, ASAP2, ASAP3, ASB13, ASF1B, ASMTL, ASPH, ASPHD1, ASS1, ATAD2, ATIC, ATL2, ATP13A3, ATP13A4, ATP1B1, ATP1B3, ATP2B1, ATP2B4, ATP5MC1, ATP6AP1, ATP6V0E2, ATP8A2, ATP9B, AURKA, AURKB, AZIN2, B3GNT2, B3GNT5, B4GALNT1, B4GALNT4, B4GALT1, B4GALT3, B4GALT5, B4GALT6, BACE1, BAG2, BAHCC1, BAIAP2, BAIAP2L1, BBLN, BCAR1, BCAR3, BCAT1, BCHE, BCL3, BCL7C, BDH2, BDKRB2, BDNF, BEND6, BEST1, BGN, BHLHE41, BICC1, BIRC2, BIRC3, BIRC5, BLK, BMAL2, BMERB1, BMP1, BNC2, BOK, BORA, BRF2, BRIP1, BSG, BTBD1, BTBD2, BTN3A2, BTN3A3, BUB1, BUB1B, BUB3, C12orf75, C18orf54, C1QTNF1, C1R, C1S, C1orf53, C2CD2, C2CD2L, C2CD3, C3orf52, C5orf46, C6orf136, C6orf141, C8orf82, C8orf88, CA11, CA12, CA9, CACNA1C, CACNA2D4, CACNG7, CACYBP, CADM2, CALCOCO1, CALD1, CALM1, CALM3, CALU, CAMK2N1, CAPG, CAPNS1, CAPZB, CARD11, CARMIL1, CAVIN1, CAVIN3, CBX2, CCDC190, CCDC50, CCDC57, CCDC71L, CCDC74A, CCDC77, CCDC80, CCDC81, CCDC86, CCDC92, CCL2, CCN1, CCN2, CCN4, CCNA2, CCNB1, CCNB2, CCNB3, CCND1, CCNE2, CCNJL, CCSAP, CCT3, CCT4, CCT5, CCT6A, CCT7, CCT8, CD151, CD163L1, CD24, CD248, CD274, CD2AP, CD38, CD46, CD53, CD59, CD63, CD82, CD9, CDA, CDC20, CDC23, CDC25A, CDC42EP1, CDC42EP5, CDC45, CDC50A, CDC6, CDCA3, CDCA4, CDCA5, CDCA7, CDCA7L, CDCA8, CDCP1, CDH11, CDH12, CDH13, CDH18, CDH19, CDH2, CDH24, CDH4, CDH8, CDK1, CDK2, CDK2AP1, CDK2AP2, CDKN1B, CDKN2A, CDKN2B, CDT1, CEBPB, CEMIP2, CENPE, CENPI, CENPK, CENPU, CENPW, CENPX, CEP152, CEP170, CEP295, CEP55, CEP57L1, CEP72, CEP78, CERCAM, CERKL, CES1, CFAP20, CFDP1, CFH, CGAS, CGN, CHAC1, CHAC2, CHAF1A, CHAF1B, CHCHD4, CHD3, CHEK1, CHKA, CHMP3, CHN1, CHORDC1, CHPF, CHPF2, CHPT1, CHRM3, CHRNA9, CHST3, CHSY1, CHTF18, CIP2A, CIT, CITED2, CKAP2, CKAP2L, CKAP4, CKS1B, CLCN7, CLEC11A, CLEC12B, CLGN, CLIP2, CLIP3, CLMP, CLSPN, CMKLR1, CMSS1, CMTM6, CMTM7, CNKSR2, CNOT12, CNOT6, CNTN1, CNTN3, CNTNAP1, CNTRL, COL12A1, COL16A1, COL18A1, COL1A1, COL1A2, COL3A1, COL4A1, COL4A5, COL4A6, COL5A1, COL5A2, COL5A3, COL6A1, COL6A2, COL6A3, COL8A1, COL9A2, COMMD5, CORO2A, CORO2B, COX17, COX7A1, CPA4, CPAP, CPE, CPED1, CPNE5, CPNE7, CPPED1, CPQ, CPT1A, CRABP2, CRADD, CRAT, CREB3L1, CREG1, CRELD2, CRIM1, CRIP2, CRISPLD2, CROCC, CRTC3, CRY1, CRYZ, CSAG1, CSNK1A1, CSRP1, CST3, CTAG2, CTDSPL, CTIF, CTNNA3, CTNNB1, CTNNBL1, CTPS1, CTPS2, CTSA, CTSB, CTSC, CTTN, CTXN1, CUL7, CXCL12, CXCL8, CXXC5, CYB561, CYBRD1, CYCS, CYP1B1, CYP2E1, CYRIB, DAAM1, DAB2, DACT3, DARS2, DBF4, DCAF15, DCAF5, DCK, DCN, DCT, DCTN1, DDAH1, DDAH2, DDIAS, DDIT4, DDOST, DDR2, DDX10, DDX49, DDX60, DDX60L, DEGS2, DENND2A, DENND2B, DEPDC1, DEPDC1B, DGCR6L, DGKD, DHFR, DHRS3, DIAPH1, DIAPH3, DIO2, DKK1, DKK2, DLC1, DLGAP5, DNA2, DNAH11, DNAH9, DNAJA1, DNAJB13, DNAJB4, DNAJC1, DNAJC4, DNASE2, DNM1, DNPEP, DOCK10, DOCK11, DOCK6, DOK6, DOP1B, DPF3, DPH1, DPP3, DRAM1, DSC1, DSC3, DSCC1, DSE, DSEL, DSG2, DSG3, DSN1, DSP, DSTN, DTL, DUSP5, DUT, DUXA, DYM, E2F1, E2F8, ECHS1, ECM1, ECM2, ECT2, EDIL3, EDN1, EED, EEF1A1, EEF1AKMT1, EEF2, EFEMP2, EFNB1, EFR3B, EGR1, EGR2, EGR3, EHD2, EHD4, EIF2S1, EIF2S3, EIF3E, EIF3L, EIF4A2, EIF4B, EIF5B, ELAVL2, ELFN2, ELMO1, ELN, ELOVL6, EMILIN1, EMILIN2, EMP2, ENAH, ENAM, ENC1, ENDOD1, ENG, ENO2, ENOPH1, ENOSF1, ENOX1, ENPP2, ENTPD1, EPAS1, EPB41L2, EPB41L3, EPHA3, EPHX1, EPS8, EPS8L2, ERAP2, EREG, ERGIC3, ERLIN1, ERLIN2, ERMAP, ERN2, ERO1A, ERP29, ERRFI1, ESCO1, ESD, ESM1, ETFA, ETHE1, ETS1, ETS2, EVA1B, EVC, EVL, EXO1, EXO5, EXOC3, EXOSC2, EXOSC9, EYA4, F2RL1, F2RL3, F3, FABP3, FABP6, FAM110B, FAM111A, FAM111B, FAM133A, FAM13B, FAM13C, FAM167A, FAM180A, FAM234A, FAM43A, FAM50A, FAM81A, FAM9C, FANCD2, FANCD2OS, FANCI, FAP, FAR1, FAR2, FARSB, FAT3, FAT4, FBLN2, FBN1, FBXO32, FBXO41, FBXO43, FCHO1, FDPS, FEN1, FERMT1, FGF1, FGF14, FGF5, FGFR1, FHAD1, FHL1, FIBCD1, FIBIN, FIGNL1, FILIP1L, FKBP10, FKBP4, FKBP8, FLI1, FLRT2, FLT1, FLYWCH1, FMN1, FMN2, FMNL1, FMO3, FMR1NB, FN1, FNDC10, FNDC4, FOSL1, FOSL2, FOXL2, FOXM1, FOXO1, FOXO3, FRMD5, FRMD6, FRY, FSCN1, FSIP1, FSTL3, FTH1, FTL, FURIN, FUT8, FXR2, FYB1, FYN, FZD2, FZD5, FZD7, FZD8, G6PD, GAA, GAB2, GAB3, GABARAPL1, GABRE, GADD45A, GADD45B, GALC, GALNS, GALNT2, GALNT5, GALNT6, GALNTL6, GANAB, GAPVD1, GARS1, GAS1, GASK1B, GATA3, GBE1, GBP5, GCA, GCNT1, GDF6, GDPD5, GFOD1, GFPT2, GFRA1, GGCX, GHDC, GINS1, GINS2, GINS3, GJC1, GLG1, GLI1, GLI2, GLIPR2, GLIS1, GLIS2, GLO1, GLRX, GLT8D2, GMNN, GNAI2, GNAS, GNG11, GNG2, GNGT2, GNL1, GNL2, GNPAT, GOLGA5, GOLGB1, GOT2, GPAM, GPAT3, GPC1, GPC6, GPI, GPR107, GPR108, GPR39, GPR68, GPSM1, GPSM2, GPSM3, GPX1, GPX3, GPX4, GRAMD1B, GREM1, GREM2, GRIA3, GRIK2, GRIN2D, GRINA, GRK6, GRN, GRPEL1, GSN, GSR, GSTK1, GSTM4, GTPBP2, GTSE1, GUCY1A2, GYPC, H1-0, H2AC25, H2AX, H6PD, HACD3, HAGH, HAS2, HAUS3, HAUS6, HAVCR1, HBEGF, HCFC1R1, HCLS1, HCN2, HDAC4, HDLBP, HECW1, HELLS, HELZ2, HES1, HGSNAT, HHIP, HIBADH, HIC1, HIF1A, HIRIP3, HK1, HLA-B, HLA-C, HLTF, HLX, HMCN1, HMG20B, HMGB2, HMGB3, HMGCS1, HMMR, HNMT, HNRNPA0, HNRNPA2B1, HNRNPAB, HOMER3, HOXC4, HOXC8, HPCAL1, HPS4, HPS5, HRH2, HS3ST3A1, HSD11B1, HSD11B1L, HSD17B6, HSD3B7, HSDL1, HSPA4L, HSPA5, HSPA8, HSPB6, HSPD1, HSPG2, HSPH1, HTATIP2, HTRA1, HYOU1, IAH1, ICAM1, ICAM5, ICMT, ID3, IER5L, IFITM1, IFITM2, IFITM3, IFT57, IGF1R, IGFBP3, IGFBP4, IGFBP5, IGFBP6, IGFL3, IGSF8, IKBKG, IL17RA, IL17RC, IL17RD, IL18, IL1B, IL1RAPL1, IL20RB, IL21R, IL27RA, IL31RA, IL32, IL6, IL7R, ILK, ILRUN, IMPACT, INCENP, ING1, INHBA, INPPL1, INSYN2B, IQCE, IRF1, IRF2BP1, IRF2BP2, IRF2BPL, IRS2, ISLR, ISLR2, ITFG1, ITFG2, ITGA1, ITGA11, ITGA3, ITGA4, ITGA6, ITGA7, ITGAV, ITGB3, ITGBL1, ITM2B, ITPKC, ITPR1, ITPRID2, JAK1, JAM3, JDP2, JMJD8, JPH2, JPT1, JUN, JUND, KANK2, KANK4, KATNAL1, KAZN, KCNC4, KCNG1, KCNH1, KCNJ4, KCNK2, KCNMA1, KCNN4, KCNQ5, KCNS1, KCNT2, KCTD1, KCTD11, KCTD12, KCTD9, KDELR3, KDM5B, KDM5C, KDM6B, KIAA0513, KIAA1549L, KIF11, KIF14, KIF18A, KIF18B, KIF20B, KIF23, KIF26B, KIF2A, KIF2C, KIF4A, KIF5B, KIFC1, KIFC3, KIRREL3, KISS1, KLF12, KLF13, KLF2, KLHL22, KNL1, KNSTRN, KPNA2, KPNA3, KRT7, KRT80, KRT81, KRT83, KRT86, KRTAP1-5, KSR2, LAGE3, LAMA2, LAMA4, LAMA5, LAMB1, LAMB2, LAMB3, LAMC1, LAMP1, LAPTM4A, LARP4, LARP6, LBH, LCORL, LCP1, LDAF1, LDAH, LDB2, LDHA, LDLRAD2, LEPR, LETM2, LFNG, LGALS1, LGALS3, LGALS3BP, LHX1, LHX9, LIMCH1, LIN7A, LIN9, LIPG, LITAF, LLGL1, LMNB1, LMO4, LMO7, LONP1, LOX, LOXL1, LOXL2, LOXL4, LPAR1, LPAR6, LPCAT1, LPIN2, LPP, LPXN, LRBA, LRFN5, LRMDA, LRP1, LRP10, LRP3, LRP8, LRRC15, LRRC20, LRRC32, LRRC38, LRRC8A, LRRFIP1, LRRTM3, LSM11, LSM2, LSM6, LTBP1, LTBP2, LTBP3, LTBP4, LTO1, LUM, LURAP1L, LXN, LY6E, LY6K, LYAR, LYPD1, LZTS1, LZTS2, LZTS3, MACIR, MAD2L1, MAGEA10, MAGEA12, MAGEA3, MAGEB1, MAGEB2, MAGEB3, MAGEB6, MAGEB6B, MAGEC1, MAGEC2, MAGED1, MAGEE1, MAN1A1, MAN2A1, MAN2B1, MANF, MAOA, MAP1A, MAP1B, MAP1S, MAP3K11, MAP4K2, MAP4K4, MAPK13, MAPK8IP1, MARCHF1, MARCHF11, MARCHF4, MARCKS, MASTL, MAT1A, MAT2A, MBNL1, MBOAT2, MCM10, MCM2, MCM3, MCM5, MCM6, MCM7, MCRIP1, MCUB, MDC1, MDFIC, MDH2, ME2, MECOM, MED1, MEGF6, MEGF8, MEGF9, MEIS1, MEIS3, MEOX1, MEST, METAP1, METRN, METRNL, METTL9, MFAP2, MFAP4, MFGE8, MFSD1, MGAM, MGAT1, MGAT5, MGLL, MGME1, MGST3, MIB2, MICAL3, MICALL2, MID1IP1, MIDN, MITF, MKI67, MKNK2, MKX, MLLT11, MMD, MMP17, MMP19, MMP2, MMP9, MMS22L, MNMIP1, MOCS1, MOK, MOXD1, MPHOSPH6, MPI, MPP7, MR1, MRAS, MRC2, MRE11, MRNIP, MROH8, MRPS18B, MSN, MSR1, MSX1, MTAP, MTCH2, MTFR2, MTHFD1, MUL1, MVD, MVP, MXD4, MXRA8, MYBL2, MYC, MYEF2, MYEOV, MYH10, MYH15, MYL12B, MYNN, MYO10, MYO18A, MYO18B, MYO1C, MYO1E, MYO7B, MYOCD, MYOF, MYPN, MZT1, NAA16, NAA25, NAB1, NAB2, NABP1, NAE1, NAGK, NALF1, NAP1L3, NAPG, NARS1, NASP, NAV3, NBEAL2, NCALD, NCAPD2, NCAPD3, NCAPG, NCAPG2, NCAPH, NCEH1, NCF2, NCKAP5L, NCSTN, NDNF, NDRG1, NDST1, NDUFC2, NECTIN3, NEDD4L, NEFL, NEIL3, NEK2, NES, NET1, NEU1, NFATC2IP, NFATC4, NFIB, NFKB2, NHERF1, NHS, NIBAN2, NID2, NIFK, NIN, NINJ1, NIPA1, NIPAL2, NKD1, NKD2, NKX2-1, NKX2-5, NKX2-8, NLGN2, NLRC5, NLRP2, NME3, NME4, NMI, NMNAT2, NMRAL1, NMT2, NOTCH3, NOTCH4, NOX4, NPDC1, NPR2, NPW, NQO1, NR1D1, NR2F1, NR2F2, NRBP1, NRDC, NREP, NRIP1, NSD2, NSUN2, NT5C2, NT5DC2, NT5E, NTN4, NUCB1, NUDC, NUF2, NUMA1, NUP155, NUP205, NUP210, NUP58, NUP85, NUP93, NUPR1, NUS1, NXPH3, NXPH4, NXT2, OAS2, OBSL1, ODC1, OLFML3, OLIG2, OPHN1, OPLAH, OPTN, OR2T8, OR2W3, ORAI2, ORMDL2, ORMDL3, OS9, OSBPL5, OSR1, OSR2, OTOGL, P2RX6, P3H1, P3H3, P3H4, P4HA2, P4HA3, P4HB, P4HTM, PA2G4, PABIR2, PABPC1, PADI2, PAGE1, PAICS, PAMR1, PAQR4, PARP1, PARP10, PARP2, PAWR, PBK, PBX1, PBXIP1, PCBD1, PCBP4, PCDH10, PCDH18, PCDH9, PCDHB3, PCDHB4, PCDHB5, PCDHB6, PCDHB7, PCDHGA12, PCDHGB4, PCDHGB7, PCNA, PCOLCE, PCOLCE2, PCSK9, PDE4B, PDE4DIP, PDE5A, PDE8A, PDGFB, PDGFRA, PDLIM2, PDLIM4, PDLIM5, PDLIM7, PDP1, PDPN, PDZRN3, PEAK1, PEG10, PER2, PER3, PEX5L, PFN2, PGM2, PGRMC1, PHB1, PHEX, PHF19, PHF21A, PHF23, PHIP, PHKB, PHLDA1, PHLDB2, PHPT1, PIANP, PICALM, PID1, PIEZO1, PIGA, PIK3C3, PIK3R5, PIK3R6, PINX1, PIR, PITPNC1, PKD1, PKD2, PKMYT1, PKNOX2, PKP4, PLA2G2D, PLAT, PLCB4, PLD3, PLEK2, PLEKHA4, PLEKHF1, PLEKHG4, PLK1, PLK2, PLK4, PLOD2, PLP2, PLPPR2, PLS1, PLTP, PLXDC2, PLXNA1, PLXNA2, PLXNA3, PLXNB2, PMEL, PMEPA1, PML, PMPCA, PNMA2, PNMA5, PNMA8A, PNP, PNPLA2, PNPO, PODXL, POGLUT2, POGLUT3, POLD1, POLE, POLG, POLM, POLR1A, POLR2A, POLR3G, POLR3K, POMGNT2, PON2, POSTN, POU2F2, PPA1, PPARD, PPAT, PPIA, PPIB, PPIC, PPID, PPIL1, PPL, PPME1, PPP1R12A, PPP1R13L, PPP1R16A, PPP1R3B, PPP1R9B, PPP2CB, PPP3CA, PPP4R1, PPP6R3, PPT1, PRAF2, PRDX2, PRDX3, PRDX5, PRDX6, PREX1, PRICKLE1, PRICKLE3, PRIM1, PRIM2, PRKAA2, PRKAG2, PRKCH, PRKG1, PRMT6, PRNP, PRPS1, PRPS2, PRPSAP1, PRPSAP2, PRR11, PRR15, PRR5L, PRRX1, PRSS12, PRSS23, PRSS3, PSAP, PSAT1, PSD4, PSG5, PSMB10, PSMB2, PSMB6, PSMB9, PSMC3, PSMC3IP, PSMD1, PSME2, PSTPIP2, PTCH1, PTEN, PTGES3, PTGFRN, PTGR3, PTGS2, PTK7, PTPN13, PTPRB, PTPRE, PTPRS, PTTG1, PUDP, PURA, PURB, PVR, PWWP3A, PXDC1, PXDN, PXK, PXMP4, PYCARD, QARS1, QPCT, QSOX2, RAB12, RAB27A, RAB30, RAB34, RAB3D, RAB6B, RAB7B, RAB8B, RACGAP1, RAD21, RAD51, RAD54L, RAI14, RAMP1, RAMP2, RANBP1, RAP1GAP2, RAPGEF1, RARG, RARRES2, RASSF3, RASSF7, RASSF9, RBM15B, RBM17, RBM39, RBP1, RCN3, RDH10, RDX, RECK, REEP4, RELCH, REPIN1, RFC2, RFC3, RFC4, RFLNB, RFTN1, RFWD3, RGL1, RGMB, RGS4, RHBDD1, RHBDF1, RHOB, RHOBTB1, RHOBTB3, RHOQ, RHOT2, RIMKLA, RIMKLB, RIMS2, RIN1, RING1, RIOK1, RMI2, RNF112, RNF125, RNF128, RNF145, RNF157, RNF17, RNF187, RNF41, RNGTT, RNH1, ROBO1, ROBO2, ROCK1, ROR2, RPA1, RPIA, RPL10, RPL10L, RPL13A, RPL3, RPL7, RPS2, RPS26, RPS29, RPS6KA2, RPS6KA4, RRAS, RRAS2, RRM1, RRM2, RTL6, RTL8C, RTN1, RTN4IP1, RUMY2, RUMY4, RUNX1T1, RXFP1, RYR2, S100A10, S100A13, S1PR3, SAAL1, SAE1, SAFB, SALL2, SAMD9L, SAP30, SARDH, SARS1, SASH1, SATB1, SBNO2, SCAPER, SCARF2, SCART1, SCML1, SCN8A, SCN9A, SCRN1, SCUBE3, SDC1, SDC2, SDC3, SDC4, SDHB, SDK2, SEC14L1, SEC14L2, SEH1L, SELENOM, SELENOS, SEMA3A, SEMA3B, SEMA3C, SEMA3D, SEMA3E, SEMA4D, SEMA5A, SEMA7A, SEPTIN11, SEPTIN8, SERPINA1, SERPINA9, SERPINB2, SERPINB7, SERPINE2, SERPINH1, SERTAD1, SERTAD4, SESN2, SEZ6L2, SFMBT2, SFN, SFXN1, SGCD, SGCZ, SGK1, SGO1, SGO2, SGPP2, SH2D2A, SH2D4A, SH3BGRL2, SH3BP4, SH3PXD2A, SH3RF2, SH3TC1, SHC1, SHCBP1, SHROOM2, SIGLEC15, SIRPA, SKA3, SKI, SLC14A1, SLC16A2, SLC16A3, SLC16A4, SLC19A1, SLC19A2, SLC1A4, SLC20A2, SLC24A5, SLC25A40, SLC27A1, SLC29A1, SLC35A2, SLC37A2, SLC37A4, SLC38A10, SLC39A14, SLC39A8, SLC3A2, SLC41A2, SLC43A3, SLC46A1, SLC46A3, SLC4A4, SLC66A2, SLC6A1, SLC6A8, SLC6A9, SLC7A11, SLC7A2, SLC7A5, SLC8A1, SLFN5, SLIT2, SLIT3, SMAD1, SMAD3, SMAD7, SMARCA2, SMARCD3, SMC2, SMC3, SMC4, SMCHD1, SMIM14, SMIM29, SMOX, SNAPC1, SNAPC3, SNCA, SNCAIP, SND1, SNRNP27, SNRPB, SNRPC, SNTA1, SNTB1, SNX22, SOCS1, SOCS2, SOCS5, SOD1, SORT1, SOX12, SOX4, SP4, SPAG5, SPANXB1, SPARC, SPATA2L, SPC24, SPC25, SPDYE4, SPG21, SPIN3, SPIRE1, SPN, SPON2, SPOP, SPRY4, SPTAN1, SPTBN2, SQSTM1, SREBF1, SREBF2, SRFBP1, SRGAP1, SRP9, SRPK1, SRPRA, SRSF8, SSB, SSBP2, SSBP3, SSBP4, SSC5D, SSPN, SSR2, SSX1, SSX2IP, ST3GAL2, ST3GAL5, ST6GAL2, ST8SIA4, STIP1, STK10, STK11IP, STK26, STK31, STK39, STMN1, STMN3, STRA6, STS, STUB1, STX1B, STXBP5L, SUGCT, SULF1, SUN3, SUSD1, SUV39H1, SVIL, SYCE1, SYNC, SYNE1, SYNGR1, SYNGR2, SYNPO, SYNPO2, SYPL2, SYT11, SYT13, SYTL2, TACC3, TAF10, TAF15, TAF1A, TAF1D, TAF7, TAOK3, TAPBP, TBC1D14, TBC1D20, TBC1D2B, TBC1D4, TBC1D9B, TBKBP1, TBX2, TBX3, TCEA1, TCEA2, TCERG1, TCF19, TCF25, TCF3, TCF4, TCF7, TCP1, TDRKH, TEF, TENM3, TENM4, TERT, TEX30, TFAP2B, TFDP1, TFEB, TFPI2, TFRC, TGFA, TGFB1, TGFB2, TGFBI, TGIF1, THBS1, THBS2, THBS3, THRB, THY1, TIE1, TIMP3, TIPARP, TK1, TKT, TLE1, TLL1, TLN1, TLR4, TM4SF1, TMA16, TMBIM1, TMED5, TMEM106B, TMEM106C, TMEM119, TMEM123, TMEM132A, TMEM150A, TMEM178B, TMEM245, TMEM33, TMEM41B, TMEM9, TMEM98, TMPO, TMSB4X, TMTC4, TMX2, TNFAIP6, TNFRSF10D, TNFRSF19, TNFRSF9, TNFSF4, TNFSF9, TNIP1, TNN, TNNT1, TNRC18, TNS1, TNS3, TOGARAM1, TOLLIP, TOM1L1, TOP2A, TOX2, TP53, TP53I3, TPBG, TPD52, TPI1, TPM1, TPM3, TPMT, TPT1, TPX2, TRAIP, TRAM1, TRAPPC12, TRDMT1, TRHDE, TRIB2, TRIM22, TRIM36, TRIM44, TRIM58, TRIM59, TRIM62, TRIM8, TRIOBP, TRIP13, TRIP6, TROAP, TRPC4, TSC2, TSHZ1, TSHZ3, TSKU, TSLIG3B, TSPAN15, TSPAN2, TSPAN4, TSPAN9, TSPYL4, TTC3, TTC7A, TTC7B, TTC8, TTF2, TTYH3, TUBA1B, TUBA1C, TUBA4A, TUBB, TUBB4A, TUBB4B, TUBGCP2, TUBGCP3, TUBGCP5, TWSG1, TXNIP, TYMS, UACA, UBA7, UBALD2, UBE2A, UBE2C, UBE2L6, UBE2S, UBE2T, UBE2Z, UBL3, UBP1, UBXN6, UCP2, UGDH, UNC5B, UNC5C, USP1, USP20, USP43, USP45, UST, UTP14A, UTP3, UTRN, UTS2, VAPA, VASN, VAT1, VDAC2, VDR, VEGFA, VEGFB, VEGFC, VIM, VLDLR, VPS39, VRK1, VSIR, VSTM1, WARS1, WBP11, WBP1L, WBP2, WDR24, WDR25, WDR45, WDR62, WDR76, WDR81, WDTC1, WFS1, WNT5A, WNT9A, WTIP, WWTR1, XAF1, XKR4, XPO1, XRCC5, XRCC6, YES1, YPEL5, YWHAH, YWHAZ, ZACN, ZBTB41, ZBTB7B, ZC3H7B, ZCCHC24, ZDHHC12, ZDHHC13, ZEB2, ZFAND3, ZFP36L1, ZFP36L2, ZFP90, ZFYVE1, ZMIZ1, ZMYM1, ZNF229, ZNF28, ZNF281, ZNF316, ZNF32, ZNF320, ZNF347, ZNF354C, ZNF362, ZNF367, ZNF385B, ZNF395, ZNF397, ZNF415, ZNF43, ZNF467, ZNF468, ZNF469, ZNF488, ZNF503, ZNF512B, ZNF516, ZNF525, ZNF529, ZNF555, ZNF558, ZNF568, ZNF569, ZNF570, ZNF575, ZNF606, ZNF675, ZNF736, ZNF740, ZNF761, ZNF793, ZNF83, ZNF875, ZNF879, ZNF880, ZNF93, ZPR1, ZSWIM8, ZWINT, ZYG11A
